Paper: PMC5354955
Source: Rummagene, which extracts columns of genes from supplementary tables. Genes are given as human symbols even where the study used another organism, and not in the table's order.

Column: v1.xml-Table_2-gene_name
Genes (17): HP HK2 CCL2 CD36 CFD APLNR CCND1 SPOCK3 APOD HSD11B2 TEK CRP CCR2 GHRL FABP4 TCF7L1 SLC17A3

Column: v1.xml-Table_3-gene_name
Genes (10): FLT3 TSC22D3 PER1 CXCR4 FKBP5 PIK3IP1 PRTN3 PTAFR KLF9 P2RY2

Column: v1.xml-Table_4-Unnamed_1
Genes (12): PPARG FOXM1 MYC IL5 IL2 EPAS1 ATF4 NLRP12 MYCN IFI16 FLT1 TNFRSF8
